Source: Rummagene, which extracts columns of genes from supplementary tables. Genes are given as human symbols even where the study used another organism, and not in the table's order.

Genes (8): CD99, ESAM, JAM2, JAM3, PECAM1, SELE, SELL, SELP
Column: jcmm0013-1211.nxml--Adhesion_molecule
Caption: Leukocyte–endothelial adhesion molecules can be grouped into three families (**Table 1**)  Players in leukocyte extravasationα4ß1α4ß7αLß2αMß2αXß2αDß2JAM-AJAM-BJAM-CP-selectinE-selectinL-selectinCD31CD99ESAM

Paper: PMC2861890
